Paper: PMC4814129
Gene lists read by software from the paper's tables and supplementary files (Rummagene). Names were converted to human gene symbols, whatever the organism studied; row order is not kept.

Column: cin-15-2016-029.nxml--mRNA
Caption: Among the miRNAs listed in **Table 2**  List of differentially expressed miRNA, mRNA, and protein entitiesPTENCOL15A1SPARCANPEPCBFBSTRNTMED10
Genes (7): CBFB, TMED10, ANPEP, SPARC, STRN, COL15A1, PTEN
